Gene lists read by software from the paper's tables and supplementary files (Rummagene). Names were converted to human gene symbols, whatever the organism studied; row order is not kept.

Genes (6): APOE IFNA1 SEMA3C SPP1 TNFSF10 TNFSF13B
Column: v1.xml-Table_2-Species

Paper: PMC13595702
